Paper: PMC10244410 (part 4 of 5)
Gene lists read by software from the paper's tables and supplementary files (Rummagene). Names were converted to human gene symbols, whatever the organism studied; row order is not kept.

Column: 41467_2023_39054_MOESM5_ESM.xlsx-PIE-QKI6-GeneSymbol
Caption: scalability of PIE-Seq and gain more insights into RBP functions, we applied PIE-Seq to **2**  Supplementary Data 2
Genes (1595): CENPV, PAK2, SKP1, TMEM185B, UBE2G2, SNRPB2, TUBA1C, GNAI3, BOLA3, CREBL2, S100A10, TUBA1A, ISOC1, MED29, TTL, COPB2, POLA1, DARS2, ASRGL1, PIGK, HSPA1B, HLA-B, VPS35, PPP1CB, DAD1, HSPA1A, PRPF38A, UBR7, CITED2, DCTD, NMT1, EI24, CENPU, PFDN6, EDC4, PTTG1IP, RAB7A, IARS2, CKAP2L, PDCD6IP, SELENOI, CKAP2, PTGES3, EGLN1, HMBS, UBE2C, UCHL3, POMP, BLOC1S2, PPP2CA, TTYH3, KCTD9, DNAJB11, YME1L1, ADI1, HNRNPD, SCOC, EIF5, NCBP2, GATAD2A, HSPD1, STT3A, PHF10, PDIA4, PPP2R5C, CSTF2, RANBP1, AMFR, MLIP, TIMMDC1, ATP6V1C1, NME4, CYB5A, CDC50A, CYTH1, CAMLG, GRPEL2, ANKFY1, RBX1, ATXN2L, SRSF2, KDELR2, LYSMD3, DDX50, HINT1, FUCA2, RHEB, ABLIM1, CGGBP1, KLHL11, SRSF10, EIF3J, CPE, PPIF, CLTC, C8orf33, CDK2, DSG2, PPIA, MORF4L2, NRARP, ARPP19, GLRX3, CANX, TPI1, MT2A, BRD3OS, RBMX, EIF5A, ARL5B, SMDT1, KCTD12, NGRN, WBP2, FUBP1, BIRC5, MDM2, FSTL1, MAP2K1, SUMO1, MRPS14, CCDC43, CA2, PRPS1, GNS, SELENON, RMDN3, PRC1, SNRPD3, MED28, ZFP36L2, ZFYVE21, FOXRED2, FTL, LRRC59, VAMP3, MAT2A, NTAN1, CPT2, H2BC12, COA1, CENPH, HNRNPUL1, IDH3A, TUBB2A, PSMA1, INIP, SAV1, MTHFD2, EPN2, SEM1, CCNE2, QKI, WDR45B, DNAJA2, PJA1, RHOA, HOMER2, RPA1, UBE2L3, PBRM1, NECAP2, PSMD12, CORO1C, HNRNPA2B1, PGK1, LSM2, MMGT1, PITPNB, NIPA2, UBE2D3, FGFRL1, PDHB, RPL22, RPL38, OBSL1, MRPL13, CD9, RND2, PGD, RAB6A, CDC42EP4, MCCC2, SDC4, CAPRIN1, PHAX, STRAP, MRPL45, QDPR, BTN2A2, CSNK2A1, LEPROTL1, WAC, TWF1, PNPO, DNAJA3, RRM1, TPGS2, VPS26A, BUB1, UBE2T, NDUFA5, SNX5, TAB2, NDC1, NABP2, TMEM167A, MPV17, SF3B1, RAB11FIP1, CREG1, RER1, COXFA4, HACD2, CEP55, ARF3, SORD, KNSTRN, ID3, RBBP7, VBP1, DPYSL3, EXOSC8, FKBP3, GLRX, MAX, YWHAQ, CNBP, PLPBP, EFHD1, SERBP1, CYRIB, BCCIP, POLR3E, DCTN4, MGST1, TYW3, PBX2, MYPOP, POLR3K, PGM3, RCN2, CNOT6, RAB31, CCNK, HAUS1, PPP1R7, CFL1, NLN, MTMR1, AMZ2, RBM18, TFRC, G3BP2, C1QBP, FAM8A1, ACTB, AGGF1, WDR12, GATA6, PIP4K2B, CDC5L, NSD1, ZNF24, HSF2, PPM1F, API5, VDAC2, TMEM97, LDOC1, VPS45, UQCRH, LDHB, RAB14, SOD1, F2RL1, KLHL5, C9orf78, PCNP, MARCKS, CAST, EIF2AK1, MCM3, HECTD3, TPM3, EWSR1, USP46, TFAP2A, PRDX2, BTF3, KLHL21, PPM1A, METTL9, SLC25A5, CDC14B, SUPT16H, RNF141, BID, GPBP1, DNAAF5, AK4, NDUFB5, HMCES, SDHD, HSPA9, HIBADH, RHNO1, ERCC6L, YTHDF3, APP, TOMM7, YWHAZ, EIF1AX, PGM1, ATMIN, CCT6A, UBE2K, LRRC57, MRPS18B, TUBB2B, PSIP1, ATP2A2, SEPTIN8, UFC1, THAP5, RAD51AP1, SUB1, MTMR2, UBE3C, LASP1, CTSB, YWHAG, EMC6, PABPC1, MACROH2A1, MPC2, DESI1, SCRN1, TOMM22, SF3A3, METAP2, KCTD3, TMCO1, GLRX5, PRDX6, STARD3NL, PAICS, CYFIP2, PHF5A, ADIPOR1, MPDU1, DDX18, PATZ1, PSMD10, ANKRD40, NDRG1, PEX5, NUF2, ABL2, ATP5IF1, ST13, PPP1CC, NAA30, TCP1, CCDC117, ORC6, ATP1B3, CHMP2B, SPAG9, BUB3, DYNLRB1, TRMT6, PLS3, COX7A2L, VAMP7, NRDC, PPA1, GNPAT, DCAF7, UBE3A, ITM2B, PLP2, MOSPD1, TARDBP, CCT5, SMS, PON2, TTC3, SGCE, LOC728392, HMOX1, LMAN1, RPL23A, PPT1, TRIR, EMC4, CHD8, UBQLN1, DHTKD1, MAPRE2, ACTR1B, MED11, AP3S1, SVBP, ARHGEF12, ADK, BLMH, FBXO45, DNM2, TULP3, NARF, LITAF, ENOPH1, HDGFL3, UCK2, COA7, NKAPD1, FOXC1, POLD2, SIRT2, APOBEC3C, LSM14A, KIFBP, PSMG2, WSB2, NUCKS1, JOSD1, SLC7A5, NOP58, SF3B4, TBC1D2B, RPSA, CCNB1IP1, HAGH, CDV3, PDPN, CCSAP, SP1, TMED5, MAPRE1, HSPA8, CCNG1, ALDH7A1, CDK2AP1, RPN2, ALDH3A2, NUP133, CSE1L, TRMT10A, PFAS, GABPB1, EIF3A, CNIH4, KCMF1, IQGAP1, DCTN5, TMEM14B, PPP6R3, VPS33A, GOLPH3L, PRKAR1A, CD59, ACOT7, KIF3B, TBC1D9B, WASHC5, CIAO2B, LYRM2, PSMA3, PUDP, POLR2K, UBE4A, PUM2, AZI2, NCOA4, SSB, SLC25A17, USP10, SKI, CDC25A, DBI, RFC1, STX3, ERO1A, SRRM1, STK40, HADH, AKIRIN1, HNRNPM, POMGNT1, TOP2B, CD47, GLUD1, COPS7A, TMEM126B, TSPAN7, PSAT1, DARS1, NEMP1, CPD, CLTA, ADAMTS1, SRP19, PRKDC, POLE3, CDC23, GABARAPL2, BCOR, ZNF770, CYP4V2, PNRC2, MSH6, RGS19, PSME3, SMARCC1, EIF2S1, BTF3L4, UBL3, SMG7, NELFCD, HIGD2A, CISD2, ETFA, DYNLT1, STAU1, ARL6IP5, ELAC2, APMAP, YBX1, RTL8C, ILRUN, RGS10, EZR, CPNE3, CBX1, C5orf22, RBBP4, GRPEL1, PPA2, CAND1, HDDC3, HIGD1A, MRPL50, NIPSNAP2, EIF3D, OSBPL9, PPAT, TM7SF3, YWHAE, CSRP2, TSC22D3, HMGA2, TAF10, DHRS7, GTF2H5, JTB, CBR1, DDX1, LZIC, CLINT1, ACSL1, CERK, ATP5PF, OAZ1, MRPL19, TTC1, UBFD1, PFDN1, HUS1, SARAF, NCAPD2, YTHDF2, ECPAS, RWDD1, SKA2, TBCB, RPS13, SF3B3, KMT5A, PBK, GOLM1, ORC3, ZCRB1, IRAK1, PAPOLA, FAM171A1, GDI2, IARS1, SPTSSA, DPH3, BFAR, ARRDC4, CAB39, TMEM161B, MED6, SERPINH1, NR2F1, ITM2C, COL6A1, YDJC, TMEM230, HMGN3, TUBA1B, SEC63, ELOA, SUMO3, MGME1, UBXN4, DAZAP1, CHIC1, CLNS1A, EIF2S3, COX4I1, GNG5, SEPTIN11, CEP20, MIEF1, DHRS7B, NUP210, TRA2A, CDKN2A, RAB5C, PRRC2C, NETO2, HSD17B4, TBCE, OST4, LARP4B, OSTC, SELENOK, ARF1, SPG21, ZBTB2, AP1B1, ICMT, SRP14, SNX3, WASF2, ACLY, RNF26, SPIN1, CEP43, GATC, TSPAN3, HES1, TPM4, TAF12, URI1, RRM2, TMSB4X, USP48, CCT8, ELP1, CREB3L1, SQSTM1, EIF4H, SPTBN1, THUMPD1, ATXN7L3B, ENAH, ZWILCH, NOLC1, KIF23, SLC31A1, APEX1, TXNRD1, BPGM, GLUL, SNX7, TXNL4A, LDHA, COPS8, NSA2, PCLAF, ACTR3, GLO1, DCAF16, POM121C, NUP155, CTDSPL2, SEC31A, VMA12, RBM8A, VAPB, HNRNPK, CSNK2A2, METTL23, VIM, CMTM3, VPS37A, SRSF1, MLF2, KHSRP, NAA20, CDCA7, PCNA, ATP6AP1, DHCR24, RELT, SP3, SMARCAD1, SLC7A1, NDUFAF3, LDLRAP1, MEF2A, POLR2A, XPO6, MAGT1, MYL12B, GXYLT1, PTBP1, TARS1, USP38, WLS, PPIL1, FNTA, CBX3, NDFIP2, POLR2C, COPS2, ANP32B, CNOT9, CCDC47, SELENOF, SLC2A1, MAP3K7, MRPL3, XPO7, MINDY3, LPCAT1, NSUN2, SEC61B, CNOT7, RTN3, ADO, PHGDH, THRA, IGFBP4, PSMB2, XPO1, FCF1, NIPA1, COL4A2, CS, PYCR2, CKS1B, MRPS16, SMC1A, MTCH2, FEM1B, SPC24, RAB5A, ABCE1, TCERG1, TXNIP, PAFAH1B2, ZCCHC9, PEAK1, PRKAB2, CHUK, PCBP1, CERS2, MAPK1, LGR4, SMOC1, FARSB, GARS1, GORASP2, EIF2S2, ARPC3, PACC1, CDC16, NUFIP2, DNAJC10, PPP4R2, SOD2, MTHFD1L, CNP, WNK1, SMAD3, SKP2, ACVR2B, ANXA5, GALNT1, PYGL, GID4, PFN1, TXN, AK2, ACP1, LMNB1, PTP4A2, NAP1L4, BEX4, IPO8, RNF138, USP12, NUSAP1, PDCD2, MCUB, OGA, NPC2, MDK, DDX6, PEX10, SLC35A1, ITPK1, ME2, GTF3C6, CRKL, MRPS35, CYB5B, IK, BASP1, KIAA1191, GTF2F2, USP14, SEC13, VTA1, CDK16, PA2G4, PITHD1, RDX, HOXB7, GINS3, SLC39A9, SHLD2, SAMD4B, RPL15, EIF4G2, NONO, COX6A1, RALA, SUPT4H1, WASF1, JPT2, RFC2, MTHFD1, ARF4, COX7C, SMARCA5, VCF1, PRKRA, CENPQ, ATP6V1G1, MACF1, ZNF207, TAX1BP1, TOX4, TUB, SERP1, MPI, PEA15, COPS3, NOP10, ACAT2, DHX9, ARCN1, SLC71A2, SH3BGRL3, SAR1A, DSC3, AIG1, ATXN10, HMGB1, PCMT1, ENTREP3, G3BP1, RABGAP1, SEPTIN3, YBX3, BRK1, PDZD11, GEMIN2, PRPS2, HMGN4, PTPMT1, C12orf75, WDR1, PCBD1, KPNB1, MRPL15, ETF1, HSBP1, TMEM123, CYREN, TRIB2, MED31, HNRNPH1, TIMP2, KPNA2, PLD6, NACA, CAPZB, ACTR1A, H2AZ1, DSTN, KDM3B, PSMD1, EDRF1, SNAP23, ATP6V0E1, AASDHPPT, BCLAF1, RPL13, LAMTOR1, NUDT21, DAZAP2, POLR2D, DHFR, TPX2, LPGAT1, MARCHF6, TGDS, GDI1, SEPHS1, PPP1R11, FAM168B, ZXDC, CADM1, WDR82, SNX12, SEPHS2, BBIP1, LSM5, CLU, CACUL1, BRPF3, DDX3X, LAP3, GSTA4, CKAP4, BRD4, DERA, PAPSS1, GNB1, ZRANB2, MYH9, GRB2, RBBP8, TFG, ZFYVE16, UBA6, ATP5PB, KIF11, UBE2Q1, TMEM14C, CHP1, KANSL3, STMP1, HSD17B10, NSD2, TMBIM6, PGAM1, MAD2L1, HLTF, B4GAT1, PSMD6, H3-3B, SMIM7, HNRNPC, MRFAP1, EIF2A, TRA2B, TIMM8A, SMIM13, CD81, PRMT6, ZNF367, GOPC, TXNDC12, TNPO1, MASTL, HNRNPA1, DKC1, PTMA, SET, EPB41, PHTF1, EEF1A1, SBDS, PDXDC1, KIAA0319L, SIGMAR1, HACD1, SMARCD1, PKP4, CSRNP2, RRP1B, DENR, AQR, NAP1L1, SLIRP, TSN, HSDL2, FLT4, SPCS3, CCNI, UBE2A, FNIP2, PLBD2, C19orf53, DPH2, PSMA6, BTN3A2, USP9X, CCNJ, B2M, TPT1, RNF126, ACAA2, CASP3, RAD23B, TNFAIP1, SUZ12, H2AZ2, ECHDC1, HSPA14, NUDT5, U2SURP, SPOPL, DLAT, RPRD1A, ATP6V1A, DTL, LHFPL2, COPA, KHDRBS1, IFT56, CIAPIN1, PSME3IP1, MRPL20, SAP18, GOLGA7, DHX40, BTBD1, APBB1, NR2F2, TYMS, RPL7L1, RBM22, CALML4, ERP44, SNU13, NGDN, AZIN1, RYK, CSTB, DAP, WDR75, AK6, TUBB4A, C1orf174, GNL3, ADAM17, EIF3E, RPL7, TSPAN6, ANAPC16, CTSV, ZFR, YY1, TERF2IP, LIN28B, HSD17B12, SLC25A4, HNRNPAB, ADD1, SLC39A6, NSRP1, SPRY2, GNPDA1, WEE1, CLIP1, SHOC2, EXT1, DMKN, VEZF1, DENND11, PSMB5, SRSF6, POLDIP2, LMAN2, CAPN2, ABHD16A, ACSL4, TPD52L2, SYNGR2, PDCD5, GM2A, NRAS, AMOT, PSMD14, CTNNAL1, TIMCC, SNRPG, LYN, AMD1, LUZP1, LAMP1, PRDM4, TOMM20, NOP14, RLIM, PIP5K1A, ZC3HAV1, RPS27A, PCGF5, MRPS33, PERP, PEBP1, EIF1B, ADAR, USP22, HEBP1, HMGCS1, DGUOK, BAZ1B, RBM34, ILF3, STEEP1, PABPC4, SON, TLCD1, HPRT1, COQ2, OAZ2, CYCS, HP1BP3, KIF2A, ZNF703, PSMC2, HACD3, MRPL42, PTPN11, YIPF6, CCNC, TM2D2, PFN2, KIF20A, IPO5, SCRIB, CDK4, SF3B6, TGFBR3, STAMBP, UCK1, MRPS30, ERG28, TIPIN, HMGN2, PROCR, GNPNAT1, PDIA3, COMT, FBXO22, CBLL1, PDIA6, PSMA2, RAD51C, LSM3, SLC25A13, AK3, HDAC1, NCKAP1, ELOC, CDH2, ERGIC2, PPP3CC, GPRC5B, EPDR1, ADH5, ASF1B, BANF1, KXD1, DNAJC8, SEC22B, ZCCHC17, EEF2, ACTN1, HMGN1, RPS29, RABEP1, NDFIP1, ISG20L2, FHL1, PDLIM1, FAM120AOS, TTC19, HSPA4, HNRNPF, ZCCHC24, TMA7, DDX17, CUL1, NUCLEOLIN, CTBP1, AP3M1, RIOX2, DEGS1, UBE2E3, TAGLN2, TAF1D, CRTC3, BZW1, STK39, LIN52, CMPK1, HDGF, H1-0, MRPL30, PGRMC1, ATPAF1, UNG, IGF1R, PALM2AKAP2, DYNC1LI2, USP1, HNRNPL, SNX13, RAD21, CALU, GSPT1, DERL2, PRKAA1, LAMTOR5, HSPH1, MKI67, DCTN6, SPEN, VAMP1, SAR1B, RAB29, SLFN11, SHTN1, IPO7, CRK, TPBG, MSN, CELF2, ENSA, RAB21, DNAJA1, CLDND1, TMEM179B, NCAPG, POLR1F, SLBP, DHX15, FARP1, DAG1, UBE4B, DLD, HIRA, TAOK1, RPL31, ARL2BP, SURF4, APH1A, CTNNA1, RO60, CD99, ALG13, PMP22, SH3BP4, ERP29, PHACTR4, KDM5C, SEC61A1, POGK, UBE2E1, VDAC1, RPA2, OCRL, AURKA, NEO1, TDP2, CKAP5, CDKN2C, GTF2A1, GGCT, GHITM, PRELID1, COPZ1, PIP4K2A, H2AX, RIDA, UBE2N, PIK3CB, RPLP0, HOXD13, TRIAP1, ZDHHC5, HADHB, PRDX3, TMEM50A, ATP5MC3, STARD7, PSTK, DEK, ANP32A, IFTAP, SEPTIN2, CBFB, CD276, RPL27A, SERINC1, SLC71A1, TMPO, TDG, BOD1, FBXO21, C1orf52, RELA, CDK1, ZNF507, NTPCR, LSM6, TUBB, SRP72, TOP2A, VIRMA, C5orf15, ARID1A, CHPT1, BRIX1, TM9SF3, CCT2, KIF5B, SH2B3, PARP1, HSPA5, NDUFB8, PHF3, MXRA7, NDUFA7, FERRY3, USP16, GDE1, HSP90AA1, STRN4, FADS1, STRADB, DNAJB6, FBXW11, NSF, GOLGA5, RAVER1, EIF4EBP2, CAPZA1, LARP7, UROD, TIMM23, UBA2, TOR3A, MRFAP1L1, HOXB6, MCFD2, ZNF146, TCEAL4, RABGGTB, NDUFB3, PNO1, MTNAP1, ELAVL1, TRIP13, COMMD2, SCP2, NAA50, MSMO1, PLA2G12A, CASP7, NXT2, PNP, SUMO2, UCHL1, C11orf58, LTAP1, MIS12, CHRAC1, STOM, COPS7B, SRP9, RSL24D1, PALLD, APBB2, SLC16A1, JAM3, ANXA2, LAPTM4A, IFT57, CALM1, SHMT2, UBE2B, CD164, INA, ZMAT2, HNRNPH3, NDUFA8, FAF2, LCOR, SMARCE1, ARLN, PPP3R1, VCL, HNRNPA3, GLA, RNF114, PDAP1, WDR41, SZRD1, TBC1D14, CNOT2, PPP1R8, ELMOD2, FOXF2, TCTA, RCOR1, TSEN54, CALM2, SRSF7, FERMT2, DYNLL2, ILF2, STMN1, HSP90B1, MDH1, CMC2, SCD, GPX3, UBP1, ELOVL5, CYSTM1, RNF170, ACTG1, TFDP1, ZWINT, MRPL49, GPR27, HADHA, ERLIN1, UBE2J1, DUT, SCAF8, PRXL2A, KPNA1, TMED10, QTRT2, PPP2R5A, PTDSS1, PRDX1, MAPKAP1, NXF1, OGFOD1, ORMDL1, PTP4A1, SYNCRIP, EFHD2, DIABLO, NCSTN, PPP2R2A, VMP1, RAN, SERINC3, TUG1, DFFA, NPM1, PPP6C, KAZN, HLA-A, CYP51A1, CRTAP, ATP5MJ, TCF7L2, ARL6IP1, SCARB2, YWHAB, SNAPIN, GOLPH3, LARP1, UQCRFS1, JPT1, UBE2D2, TVP23B, IDI1, HEXB, SMC4, HDDC2, SPARC, GPAM, INTS14, R3HDM4, RDH11, IGF2BP1, BRD3, KTN1, DDAH1, ALDH9A1, GIGYF2, DCTPP1, GON7, CAP1, CDC123, ACTR2, ADSS2, CNIH1, ODC1, CCNT1, CSDE1, CCT4, DONSON, EBPL, CBY1, REEP5, SEC23IP, ZZZ3, SLIT2, VOPP1, HNRNPU, SINHCAF, RNF130, TFCP2, LAPTM4B, HNRNPA0, DDX5, ABITRAM, HNRNPDL, ARG2, LARP4, GMNN, MOCS2, CLCC1, TOMM5, ABRAXAS2, DLG5, UBE2G1, RFC5, DESI2, MAP4, NUDT11, WTAP, VMA21, CIAO2A, EIF3H, TLN1, EIF4B, MLX, TOR1B, OTUD4, CSNK1A1, ZNF302, SAAL1, XRCC5, CDR2L, ZNF644, TATDN1, ZFAND3, ERH, POFUT1, EXOSC5, ANP32E, FAR1, RBM3, MACROH2A2, SFXN1, RABEPK, SENP5, CHCHD3, ERFE, NET1, NUTF2, TMED2, TIMM17A, CDC42, MAP1LC3B, AP2B1, CDC7, EPRS1, RNF4, NUDCD2, OLA1, ZNF614, MARCKSL1, NEU1, RNF5, OAT, ATAD1, GTF2H1, RAC1, MCMBP, DDX21, CTBP2, DIAPH1, TSLIG2, AMMECR1

Column: 41467_2023_39054_MOESM5_ESM.xlsx-PIE-QKI7-GeneSymbol
Caption: scalability of PIE-Seq and gain more insights into RBP functions, we applied PIE-Seq to **2**  Supplementary Data 2
Genes (1256): PRDX1, ARPP19, STARD7, ATP5MC3, BTN2A2, SORT1, TMSB4X, COPZ1, LARP6, UBE2K, GM2A, HDGF, RBBP8, EIF4H, OAZ1, CTNNA1, MRPL49, USP1, POLR2B, ATPAF1, SWAP70, CKS1B, CD164, RPL7L1, GMFB, GNG5, C5orf15, EFHD2, H1-0, ATIC, PALLD, RAB7A, ADK, YTHDF3, RABGAP1, RNF138, GNB1, DNAJC8, COPS8, GLTP, TMEM50A, LAPTM4A, B2M, SLC38A2, NAA20, TMSB15A, HS6ST2, TPGS2, C19orf53, MRPL50, SAMD4B, EIF1AX, PTTG1IP, ZDHHC6, MDK, UBR7, CRLF3, TMED2, SRSF10, DYNLRB1, HSPA5, EPB41L2, CBX1, PLS3, NDST1, FCF1, CKAP2, NDFIP2, REEP3, HNRNPA0, RBM26, GSR, SRP68, NCAPD2, RHOA, SEC22B, NONO, CLNS1A, BLMH, ATP5PB, UCHL1, UBE2E3, PRDX3, FNTA, PRKAB2, ENAH, NRAS, PDHB, XPO7, TPP2, BOLA3, SRP19, GORASP2, SEPHS2, HNRNPD, SLC39A9, CSDE1, CANX, CHMP2B, R3HDM1, TFRC, SNRPB2, PDIA6, ACTL6A, AKAP12, NOLC1, ATP5MJ, SMS, NUSAP1, AURKA, ART5, ALYREF, TXNRD1, CTNNB1, SSR1, DEK, SRSF1, SLC16A1, CCDC34, XRCC5, SAR1A, CAPZA1, SEC61B, CBR1, TMCO1, RAB5C, LLPH, PSMA2, ADAMTS1, PSME3, GSPT1, PERP, NDUFA12, FADS1, CDC25A, SPTSSA, PCNA, GTF2H3, CD9, UNK, NACA, ATP5IF1, MCMBP, ELOVL5, ATP5F1B, CIAO2A, HSPA9, SMARCAD1, G3BP2, ATP1B3, ATL2, PMP22, TCEA1, STAMBP, EGLN1, CPT2, ECH1, BID, KDELR2, SUPT16H, TPM4, PITPNB, SOD2, MRPL53, HMGCS1, CASP8AP2, SERP1, CHORDC1, HSP90B1, BAK1, PPP4R2, KBTBD2, GNL3, LIN28B, TUBA1B, CASP2, DLG5, CTCF, POLR2K, TGDS, LSM3, TM9SF2, PLPBP, SELENOS, MTOR, TOMM70, NUDT21, UFC1, HINT1, GGCT, RIF1, TIMCC, SSR3, HMGN1, CERS2, BTAF1, MIER1, SDHD, CYB5B, AP2B1, CNOT9, MMADHC, FARSB, MRPL20, FAM234B, ICMT, TMEM70, SARAF, ZFP36L2, GPAM, SZRD1, ACTR2, CSRP2, SMIM26, RBMX, LDHB, NUDT15, CXCL16, STK26, TPI1, GLOD4, LRRC59, TAGLN2, HK1, CASP6, TOMM22, CYB5A, CISD2, H2AZ2, STAU1, UBA3, PLA2G12A, LMAN2, NDUFAF3, TXNDC12, TAPBP, NIPSNAP2, GNPDA1, SNRPD1, FAM168B, COPB2, PDCD5, DCLRE1A, CCT8, DIABLO, ARL1, GNAI3, RER1, SLC25A17, MTHFD1L, MRPS14, PSMD12, SOD1, PRPF40A, OCIAD1, SSX2IP, DSTN, RABEP1, DAZAP2, HOXB6, ADO, RNF5, HMGN5, CSTB, WDR55, VEZF1, NCAPG, PPP6R3, ARL13B, PGRMC2, CRTC3, ACTR3, PRKACA, HTATSF1, KIAA0319L, DLAT, DHFR, ETF1, NOL9, CAPRIN1, CMPK1, KTN1, ABHD10, MAPRE1, SMCR8, VIM, ACSL4, MAPK8, TSPYL2, ABCE1, ANKFY1, LYRM2, DERA, ADIPOR1, KANSL3, TOMM20, FBXW2, RPRD1A, SNX5, CSE1L, PCGF5, ECHDC1, PEA15, SCP2, DHX9, NDUFA1, SEPTIN8, DCUN1D4, KIF2A, IPO7, PFN2, OAZ2, LMAN1, KCMF1, ZDHHC3, MGST1, GLRX3, EIF3J, HACD3, LAMTOR5, SMC4, DDX3X, PNPT1, PABIR2, VMA21, DNAJA3, C1QBP, COQ6, TOMM7, ISOC1, TUBB, MAGT1, PCBD1, TRIP13, SUMO2, PSD3, SAMHD1, CYREN, FOXC1, MAFG, HMCES, SF3B4, ABCB10, ZRANB2, SMARCE1, CCT4, SPAG9, PRELID1, EIF2AK1, CDC123, RACGAP1, UBA2, SRRT, THAP12, PAFAH1B1, CCT5, H3-3B, DENR, DDX17, SH2B3, IFT57, SLC35A1, BASP1, CDKN2C, GOLPH3, CCNK, GTF2H5, EIF2S2, ELP1, COA1, LRATD2, RAC1, GNA11, NIF3L1, ARID1A, SRSF6, HECTD3, WDR26, PHGDH, CALM2, ILF3, PYGL, XPOT, RRS1, RIDA, ARCN1, PGAM1, HIGD1A, NPC2, SLC30A5, AIF1L, E2F5, IARS1, MPDU1, COMMD2, LYPLA1, CAPZB, HNRNPAB, DYNC1LI2, MRFAP1L1, HSPA1A, ARL2BP, CDK1, TBCE, PNP, MACF1, PSMD6, PPA2, RAB31, SURF4, DAP, COXFA4, SRPK1, ATMIN, QDPR, AZIN1, HNRNPU, CAPN2, MEF2A, CASP7, SEPHS1, FUBP3, BTBD3, SNRPG, CRKL, SMDT1, USP9X, HMGB1, POMGNT1, EML4, ARMC1, SCFD1, DCTN5, HSF2, SPCS1, ZNF770, PRXL2A, LARP7, PRPS2, MXRA7, NDC1, DNAJC3, POMP, RNF141, CKB, CTNNAL1, ZNF367, JKAMP, PTK2, AKIRIN2, CHCHD2, ELMOD2, RPSA, SAFB, ARL6IP1, ERG28, VDAC1, ITPK1, COX7C, GLUD1, CA2, SF3A3, CSNK1A1, SRP9, NANOS1, BRIX1, MRPL3, WARS1, RNF34, CUX1, SPARC, PFKP, CLDND1, HAT1, ZC3HAV1, GNG12, AMD1, ADAM17, IPO5, NPC1, POLA1, NXF1, FAM199X, SRPRA, PIP5K1A, HAGH, PPAT, LSM14A, LRP11, MORN2, RWDD1, VAMP1, KHDC4, PCNP, PKIG, ANP32B, SDCBP, FAM8A1, CALM1, POM121, DHRS7B, CDK4, ALDH7A1, ZNF207, TRAPPC4, HERPUD1, HNRNPC, BBIP1, ZFR, APEX1, EEF1A1, RPL26L1, RSL24D1, TPM3, ORC5, RPL22, TSC22D3, VPS33A, PLEKHB2, CPNE3, TMEM97, SEC11A, ZNF703, TOR3A, PIGH, RPL31, DNAJA1, NUCKS1, CNOT1, PGAM5, HNRNPA3, TNFAIP1, MRFAP1, EIF5, LPCAT1, PRRC2C, ABRACL, SLC25A4, ZBTB2, SLBP, STMP1, PABPC1, TCEAL9, MOB1A, CETN2, UBE2D2, PDIA3, YWHAE, CCDC97, CCNB1IP1, MFSD2A, FHL1, LAPTM4B, GTPBP1, NUFIP2, HPRT1, NDUFB3, ACOT7, EI24, PYCR2, NSF, MPV17, RBX1, EIF4B, LAMTOR1, NUP155, LGR4, PPP1R11, SFXN2, MORF4L2, CSNK1D, API5, IGF2BP1, KPNA1, ZNF146, EMC4, POLR2A, EML1, UBE2C, POLR3K, UBE4B, RRM2, HNRNPL, TAF1D, RPL38, RPA1, PSMD14, DKC1, TSLIG2, PEX10, TRIB1, DYNLT1, BAZ1B, ZC3H7B, URI1, TIMMDC1, DBI, NCBP2, YWHAQ, CCNG1, RPA2, PPP2CA, AFDN, BHLHE40, APLP2, NUCLEOLIN, MACROH2A1, PLP2, RBBP4, HSBP1, FSTL1, WDR45B, PSMD9, CLSPN, PIP4K2A, MRPL19, MRPL35, FAF2, MLF2, SMAD5, DESI2, TOMM5, AHCYL1, GTF2E2, ELAC2, RAD51AP1, THUMPD1, PPP2R5C, CNP, CREB1, ACLY, RAF1, PSMB2, PRKDC, AP1S1, CNBP, AMZ2, DHX15, USB1, SLC75A1, SELENON, TMED8, EIF4G2, TUBB4A, CYP4V2, ATXN2L, PRKAA2, PRC1, PTMA, ALG14, CPD, MT2A, DAG1, EXOSC8, ANP32E, SLC35E1, PCSK6, PNO1, PUM1, UBE2Q1, PPA1, RDH11, PAFAH1B2, IQGAP2, SCRN1, TUBA1C, FAR1, BTF3, SRP14, TUBB2B, IDH3A, PNMA1, TCP1, SMIM7, DDX6, TM2D2, CTBP2, YWHAG, XPO6, TMEM14B, NDFIP1, NDUFA8, CFL1, MRPL34, SLC31A1, HSP90AA1, SNX3, DERL2, CHPT1, KXD1, CHUK, KIF3B, CTPS1, DFFA, DESI1, RPL23A, PTGES3, TFDP1, SINHCAF, YBX1, KPNA2, CYCS, OSTM1, MCM6, BTBD1, EEF2, ANXA2, RIOX2, CENPU, RND2, CCNI, MED11, SERPINH1, H2AZ1, TRIR, TMED10, PARP1, HDDC2, TERF2IP, RNMT, TNFRSF1A, MDM2, BANF1, METTL9, NIFK, NECAP1, NUDT11, SLC9A6, VGLL4, SF3B6, UBE2B, SIRT2, EIF4EBP2, PTMS, H2BC12, UBE2N, G3BP1, ELAVL1, GDE1, MTDH, GHITM, ASF1B, HSD17B12, TIMM8B, DUT, ATP5MG, ANXA7, MED28, SNRPE, UCK2, STMN1, BEX4, DNAAF5, NMT1, GLO1, VPS4A, UQCRQ, SET, CSNK2A1, CAMTA1, GLA, TMEM123, POLR2C, DDAH1, ZNF507, PSENEN, KDM5C, GTF2F2, RCN2, CHP1, RANBP9, ING4, MORF4L1, VAPB, DUSP14, C12orf75, RRP1B, DDX1, GALNT1, LSM5, TNPO3, PNPO, SYNCRIP, SPPL2A, TFG, CMTM3, SERBP1, RAB11FIP1, SLC7A1, BIRC2, STRAP, ADD1, CAPN1, SFRP1, LAP3, PPP2R1B, NUP133, VPS35, SAP18, SF3B1, SEM1, CSNK2A2, GATC, LPGAT1, CEP55, ITGB3BP, SDHB, PSMD10, HMGB2, MPC2, SIGMAR1, LDHA, MTHFD1, BUB3, DRAM2, PUDP, CLU, TBCB, KHDRBS1, COPS3, RAB14, ZNF644, UBQLN1, ACAA2, APP, JAM3, EPS15, ACO2, TDG, TTC19, CYSTM1, HNRNPA1, ORC6, MAP1LC3B, DNAJB6, PRKAR1A, NCOA6, FBXW11, CD99, SRSF4, KCTD3, SCD, GRPEL1, SAR1B, CIAO1, HNRNPUL1, RHNO1, EIF2S3, TLNRD1, NCOA4, FKBP5, JPT1, STT3A, CLTA, HADHB, MAPK1, KIF20A, SDC4, CUL5, IDI1, SMIM30, TPD52, RDX, SLC20A2, VPS26A, UNG, NGRN, INTS14, ACTN4, TMX1, SLC71A2, RFC5, ACTG1, STRADB, CDC42, NUP210, RALA, EIF2S1, CWF19L1, CDC7, SRPRB, PPIB, PACC1, EPRS1, LAMP1, INIP, OGFOD1, RBM3, NDUFA7, EIF3H, TAF9B, HMGCR, PDZD11, RBM8A, CDV3, RANBP1, NLN, ZNHIT6, MZT1, NCKAP1, CD81, DHCR24, CNIH1, HSPA14, ANP32A, SH3D19, HNRNPF, SH3BGRL3, S100A10, SF3B3, PTGFRN, CBX3, ABI1, EMC7, HNRNPA2B1, CORO1C, MRPL30, DTL, PCBP1, PDXDC1, AGPAT3, DUSP3, UBE2J1, CENPV, TOP1, CDKN2A, VAPA, YWHAZ, NETO2, OAT, MAPRE2, PSMB5, SUMO3, UCHL3, PDCD6IP, SLIRP, YKT6, PDLIM5, GATAD2B, EBPL, NPM1, EIF3D, CNN3, PSMA1, PDPR, PSAT1, RGS10, PPIL1, BCOR, AMOT, TSPAN3, CYRIB, TYMS, WBP2, GTF3C6, DDX21, PSMA4, SLC25A13, TSPAN6, RPL15, PTP4A2, SUB1, MLX, GOLGA7, KLHL8, CPOX, RYK, NAP1L1, SLC25A3, SLC25A23, ANXA5, ORMDL1, MDH1, EIF4A3, AKT3, ACTB, RAN, SEPTIN6, ERH, SPOPL, CNPY2, MAPKAPK3, VAMP3, TTC39A, ARPC5, RTL8B, SRP72, SMARCA5, CDK2AP1, PAGR1, ARF4, PCGF3, ABITRAM, TNPO1, YDJC, PHF3, GDI2, LARP1, GARS1, PAICS, TPX2, TTL, CNIH4, TMEM38B, ADI1, RABEPK, HMGN2, MAD2L1, USP14, UBE2E1, APMAP, SMARCD1, CCNH, CCDC117, RPS27A, GTF2A1, ACTN1, STX12, PA2G4, MRPL57, TTC1, NAT10, PHF5A, WAC, ACP1, SFXN1, UBXN4, PPT1, REEP5, NBDY, SLC25A5, DCTN4, OGA, DNAJB11, TBC1D9B, SKI, PTBP1, C9orf78, SLC2A1, UCK1, COX7A2L, TMBIM6, CREG1, RAD23B, SUMO1, HNRNPM, ZSWIM7, GLRX5, TIMM23, HMGN3, RTN3, ID4, MRPS35, ENSA, COX6A1, SPTBN1, CDK7, RFWD3, PRR11, VIRMA, RNPEP, RTL8A, PEBP1, KIAA1191, CALU, RAB5A, SP1, SLC1A3, HAUS1, SLC35F2, TMEM230, ADH5, YWHAB, TUBB2A, VAMP7, PPP1CC, ATP2A2, SFT2D1, GABARAPL2, BRK1, SLC7A5, TGFBR3, PSME3IP1, ESYT2, SLC20A1, VMP1, GPR27, NUP58, KCTD12, NUTF2, RNF145, SEPTIN11, EIF3E, CADM1, ZMAT2, GOLGA5, CCT2, PGRMC1, CHRAC1, NUP43, SMC1A, SHMT1, LASP1, CNOT7, SEPTIN2, NSUN2, RPN2, NEU1, NOP58, SORD, AK2, MCCC2, SLC4A7, APBB1, SCRIB, PSMA7, CPE, STARD3NL, GLUL, TMEM184C, GMNN, SELENOT, PBRM1, CKAP5, HSPB8, DCAF7, CASC3, JOSD1, PPIF, CEP20, PCLAF, FERRY3, SVBP, CLCN3, NUP107, DCTN6, RAD21, H2AX, POLR2D, MED21, SPEN, YBX3, TAOK1, ASH2L, ATP5PF, SHMT2, MOCS2, BCLAF1, PSIP1, RBBP7, HTATIP2, BLOC1S6, CIAO2B, POLE3, C8orf33, BZW1, MSN, OGT, SF3A1, MARCKS, HDDC3, RFC3, JPT2, LTAP1, AIG1, FBXO21, HLA-A, ABHD4, UQCRH, RCC2, DAD1, CS, MAGED2, IVNS1ABP, SRSF2, ARF1, TMEM179B, SKP1, TARDBP, ATP1B1, FAM171A1, SPCS3, CGGBP1, PDIA4, HNRNPH1, CAP1, MOV10, ALDH9A1, TLN1, PAIP2, PSMC3IP, MRPS33, FAM120AOS, SRSF7, BIRC5, PTPN11, KPNB1, CAMLG, PIGW, PRPS1, CD47, OST4, CD59, VBP1, PRDX6, HEXIM1, NBR1, BCCIP, TXN, DYNLL2, TMPO, IARS2, RMDN3, SCML1, COMT, HNRNPK, WASF2, BLOC1S2, CCDC43, SCOC, KCTD9, SNX12, FAM219A, STK39, CLTC, SELENOF, SAV1, PNRC2, MRAS, KEAP1, RECQL, HSPD1, CENPQ, RBM18, USP16, RAB6A, METAP2, TMEM43, ERP29, BRPF3, SBDS, CDC23, MARCKSL1, PAPOLA, POLR3E, FTL, RSU1, ATXN10, ILF2, NAA50, TMEM14C, BAG4, GOLM2, ARLN, SELENOK, PPP1R8

Column: 41467_2023_39054_MOESM5_ESM.xlsx-PIE-STAU2-GeneSymbol
Caption: scalability of PIE-Seq and gain more insights into RBP functions, we applied PIE-Seq to **2**  Supplementary Data 2
Genes (1058): SNX6, SLC35E1, BBLN, VMA21, MYH9, TUBB, ALKBH5, RPL5, ARF3, EFHD2, UNKL, EIF1AX, NGRN, KMT5A, SHC1, PPP2R5D, ELAVL1, SYNGR1, NUTF2, ATG9A, YWHAE, NTN1, SLC35A2, CDK2AP1, CPSF4, AGK, RMND5A, PSAP, DRG2, RABGGTB, CRCP, PTBP1, ST6GALNAC6, DCAF12, ARL6IP1, SETD7, KLHL15, ZWILCH, TMEM18, PSAT1, PLCD3, C1orf198, SMAD5, TEX261, SDC4, AP1B1, NOLC1, HSF2, GLTP, SIGMAR1, ATXN7L3, BOD1, TWF1, OAZ2, CMPK1, CAPZA2, SSRP1, ANLN, PTMA, SMC1A, RNF138, VASP, SH3BGRL2, CCNI, TOR3A, SNRPD1, NLE1, CASP2, TAF8, CCNY, FUBP3, RIMS4, B4GALT3, YWHAZ, SGTA, SCAMP4, RAD23B, GPT2, HOXA5, PPME1, CUL5, DMAC2, ODC1, WDTC1, DDX3X, IPO8, DNAJC5, NUDT21, TXN2, GTPBP1, TRUB2, RRP1B, GOT2, PTPA, ARRB2, ACIN1, CNIH1, NUCKS1, RNASEH2C, EIF4EBP2, SUDS3, PLS3, BAHD1, PALLD, HCFC1, CDC23, FTL, CORO1C, ABCC5, PALS1, SFXN2, INSIG1, LRRC59, SLC35H1, DIRAS1, EI24, CTDSP1, MOB2, GALNT2, TRABD, KLHL13, ZNF384, RTN3, YWHAG, ZNF503, NEMP1, LYRM1, ILF3, RBFOX2, LEMD2, AMD1, NID1, REXO4, C1GALT1C1, RNF4, CDCA4, RPIA, CCNA2, DENR, TMEM109, COX7A2L, PTPRF, EPN1, PRPS2, PRKACA, MTCH1, RPL23A, RPRD1A, ATP6AP2, RNF220, GABARAPL2, SRPRB, HGH1, POLDIP3, THEM6, EZR, MLEC, FOXM1, NOC2L, PYGB, ARL8B, SFRP1, USP5, CD59, YBX1, ARF4, SLAIN1, DAZAP2, LARS2, ARF5, GOLPH3, DPM2, BSG, MCL1, TBC1D13, CERS2, ALDH4A1, SERPINH1, CYCS, RRN3, RUSF1, GINS1, EIF2S3, NAA50, NIPSNAP1, GLB1L2, CD99L2, FEM1A, CHP1, ITPK1, DBNL, MAPKAP1, ETF1, TPI1, MRTO4, NSD2, SERBP1, DNAJB2, SKI, MAF1, MAPRE2, DAZAP1, FAAP100, DLST, KHSRP, KIAA1191, PSKH1, NKIRAS2, ACTR2, RBM8A, DCTN5, GATAD1, POFUT2, TMCO1, RRM1, VAMP3, SNAP23, TELO2, LSS, PAFAH1B1, MPI, GRK2, GSR, GNPDA1, ACTR1A, MRPL49, LASP1, TMEM201, PGAP6, CCT4, PMP22, KIAA1143, ZNF703, HMGA2, FAM204A, RER1, SLC1A5, AACS, RND2, PRKCSH, MSN, UBE2D3, CRTC3, CNIH4, HSDL2, KIF2C, ESYT1, PIP5K1A, PSMD11, LSM4, TRIM65, RAC1, RABL6, FBLN1, CAPN15, RFX5, DPH2, SLC5A6, DDX52, FAM171A1, PMEPA1, ARHGDIA, RASSF1, LRRC47, CADM1, SLC7A2, CPNE3, LAPTM4A, PLBD2, PDXDC1, SAPCD2, CSNK2A1, DHFR, CBX6, CHD3, PRPS1, PPIG, LRP3, STMN3, CCNG1, PRMT6, LAMTOR1, ERF, RAB11FIP3, PIM3, AGPAT1, BLTP2, BIRC5, SMG7, ADCY3, BZW1, PTP4A1, PRKAR2A, OTUD5, KAT5, CCDC106, TYW3, UNG, DVL1, USP46, PKN2, CLUH, DYNC1LI2, LMNB2, AK2, NDRG1, RNF121, DUSP7, MGAT1, ATG4D, CCND2, OCRL, CSDE1, SLC39A1, CANX, AKT1S1, CEBPA, RCAN1, SYPL1, ABHD10, AFDN, LAMP1, RNF166, PPM1F, ASIC1, SEC24C, AAMP, PRUNE1, SCRN1, SSNA1, DCTN4, USP1, COPS3, MAU2, IGFBP2, APLP2, MCFD2, ATG13, CCNB1IP1, SDHD, EP400, ZNF282, MGAT4B, MLLT1, YY1, HINT3, SCD, PURA, RAI1, USP7, ELOVL4, ID3, BAZ1B, PTDSS1, PEX19, PRKAB2, ENSA, CHPF, RPS9, ICMT, SLC25A22, NHSL3, P4HB, RPL37A, HMGA1, SEC61A1, C5orf15, SMPD4, BICD2, MPDU1, SMARCD2, ADD1, PAICS, E2F1, MAN2A2, PODXL, ENOPH1, ESYT2, TMEM64, CCDC117, NEK9, GPN1, TVP23B, ATP6V0A1, GNAI3, SCAMP5, RBM3, SAMD4B, SCARB1, KLHDC3, NSF, PPP6C, HMOX1, NUDT16L1, GOPC, NUP155, POLR2K, FGFR3, TOP1, ARMC1, DFFA, FBXO45, MAGT1, ZFTA, IQGAP1, CDC42EP4, RYK, CIRBP, PPP4R3B, PLOD1, GANAB, PTEN, SRSF2, RTN4, PTP4A2, FADS1, C1QBP, CAPZA1, SMDT1, DAB2IP, UBA2, PYCR1, ACLY, TBC1D2B, MMD, LZTFL1, CHD4, TRMT2B, G3BP1, CDK2, TMEM9, RDX, SLC7A5, USP36, CCNK, PTPRU, NPLOC4, ILRUN, NONO, LEPROTL1, TTYH3, AKT1, PSMF1, HSD17B12, PATZ1, WSCD1, ADARB1, ZMAT2, DPYSL3, CALM3, SLC25A25, KDELR2, USP12, MXRA7, BAZ2A, SLC38A1, PHC2, HLA-E, ARFGEF1, POLE3, PLEKHB2, ADIPOR1, TOMM40, PGAM5, CALM1, TFRC, H3-3B, TM2D1, MAP2K1, PPP1R11, CHCHD3, MRPS10, VEZF1, SAE1, SELENON, ATP6V0E2, LMBR1, TMEM230, B4GAT1, RAD23A, TSLIG3A, CHMP1A, XRCC5, TOMM20, USP24, ITM2C, GPS1, CAVIN1, NOP14, KLF16, ASXL2, PSENEN, SUMO3, UBTF, RMDN3, PSMD13, NAPA, SET, TSPAN6, NCLN, RXRB, HMGCS1, SMIM7, XTBD1, DAG1, EMC10, DDX6, NDST1, HDAC2, RNF11, RPL27A, TMEM250, CHPT1, GLYR1, UBE2E3, MED25, SELENOW, ISCA1, SMARCC1, FAM174A, PPP6R2, HNRNPC, ARL2BP, PTK2, PSME3, CDKN2AIP, CD99, TAGLN2, PXDN, SRSF1, DCTD, ALDH18A1, MED10, SUB1, CACFD1, NOC3L, ASRGL1, JPT2, FAM199X, B3GAT3, PDCD2, C11orf58, MATR3, CFL2, NCBP2, COPS7B, NT5DC2, ACTG1, TTC31, SUPT4H1, AHCY, APH1A, AP2B1, DCTPP1, MRPL42, ZRANB1, KCTD20, TFG, KHDRBS1, DESI1, MAPK8, TMBIM1, DEPDC1, MCRIP1, CENPV, RFC5, ZDHHC18, ARIH2, SREBF2, PSMA4, FURIN, TPM3, MCU, SHMT1, RPL15, STAU2, ARF1, SPINDOC, PTGES3, UBL4A, ANAPC16, SHISA5, SH3GLB1, CASC3, BTBD2, GGA1, QPRT, HSBP1, AMFR, SAR1A, NUDCD3, SURF4, TOMM34, UNC119B, GINS4, FBRSL1, NUDT15, TMEM41B, HIC2, MFN2, GTF2H3, MXD4, WARS1, DIAPH1, FAM168B, ATE1, BAK1, SMC2, LZIC, USP22, CTSD, DDX5, STT3A, WASF2, PRSS23, BCL2L13, PGRMC1, PRR13, LONP2, NRARP, KCTD5, HMGB3, FHL1, DSE, CDC25A, EXOC7, TXNRD1, RAB15, SRCAP, AP1M1, RPS19, HLA-B, CSK, LIN28B, ATP6V1E1, STIP1, IGF2BP1, PANK3, KIAA0319L, AEN, NCOA4, FKBP10, IRF2BP2, EIF5AL1, LLPH, MTX3, E2F4, YBX3, MDM2, XPO7, RANGAP1, COPZ1, MRPL30, GFER, MCCC2, CCDC137, NAP1L1, TM9SF4, CCDC47, BCLAF1, STAU1, ANKRD28, DDX21, PRR11, PICK1, PDAP1, COL2A1, ANAPC13, FAM53C, TIMCC, POLDIP2, GPX4, HAPLN3, PPIA, SLC2A4RG, RCC2, WDR45B, SERP1, CYB5B, HDGF, SUN1, PMAIP1, ARB2A, BTBD1, RPL22, TOMM5, VAT1, PLIN3, RNF14, PLA2G12A, XPO5, PNPO, FGF11, SMG5, ATP8B2, COPS2, VPS25, BTBD3, ANGEL1, TRMT61A, CLNS1A, RBM18, SNRPD3, F11R, PBRM1, TCOF1, GNPNAT1, RCC1, EIF5, CBX1, SUMO1, PREPL, UBR7, FCF1, PPP2R1A, PTPRS, KCTD10, PITPNB, THRA, TRAPPC2L, GPC1, GLO1, EIF5A, AP3D1, ARFGAP2, OAZ1, DPYSL5, HDAC3, SERINC1, EID1, UBE2N, TADA2B, AIRIM, YKT6, ECE1, SOD2, GM2A, SCARF2, C8orf33, SSR3, CAPN2, PTK7, CYB5R3, EIF4A2, RAB1B, RASL10B, GLIPR2, DYNLL2, SCML1, CTDSP2, SNX12, SENP1, SYNCRIP, PSMB2, COTL1, CMTM3, BRAT1, ZC3H7B, TSC22D3, PLPPR2, PTPN11, TAF5L, ZDHHC6, PPIF, CCNC, UBE2Z, ARCN1, KLF6, DHCR7, SRSF6, CTDSPL2, TPD52L2, VBP1, PNPT1, TTLL12, SRP9, FBXO28, CREG1, AGFG1, MDC1, MAP7, KANSL2, GLUL, SH3GL1, ANAPC15, SUMF2, TRIM14, KCTD17, CLPTM1L, MKRN1, RPL23, TTC5, MPP2, YWHAB, RSL24D1, MAZ, UBE3A, GDI2, ZWINT, LTAP1, EPB41, PRC1, PFDN1, GPR176, CYP51A1, CEP85, LYPLA1, KIRREL1, TUSC2, SMYD5, PIGT, FAM219B, MAPK1, ASPNAT, TSG101, RPS2, SCML2, AZIN1, POFUT1, CDC42, DHX8, CS, RPS23, MTSS2, UPF1, DGCR2, MAFG, PDPK1, PPT1, OSTM1, GPR153, SCRIB, GNA11, FSTL1, GABARAPL1, SKP1, G3BP2, EIF4B, RARG, GATC, WDR48, GIPC1, DHCR24, MCMBP, PFKFB3, CTTN, CSGALNACT2, STARD7, RRP7A, RBMX, TFDP1, HP1BP3, HIPK1, CD276, ZFAND3, SPAG9, ZNF24, TTL, ZNF746, MRGBP, TMEM167B, PRRC2B, RNF130, DUSP3, PEA15, ARL1, GRB2, HNRNPU, PITPNA, USP18, SFXN1, PCGF3, IGF2R, PLXNA1, ZNF512B, CTDSPL, NIP7, CCND1, TMED2, MAD2L1, OTUD6B, MAML1, RGS19, SHKBP1, RHBDD2, PRDX1, DEGS1, MED28, RAB14, IDH3A, SLC37A3, MBD3, GATD1, AIF1L, NIBAN2, MAPKAPK2, RHOA, TMEM101, SINHCAF, TRPC4AP, SCARB2, MAP4, AKIRIN1, GLUD1, TMEM98, FBXO44, PPIL1, ANKRD52, MEN1, COLGALT1, DNAJB1, ATP6V1B2, TTC19, CYB561, CARHSP1, CLN6, MAPRE1, GADD45B, CD81, TMED9, TMEM184B, UBFD1, TNPO2, TMBIM6, DOLPP1, HMGN4, PHB1, PAFAH1B2, HNRNPA3, SZRD1, NAT9, TMEM39A, STMP1, GADD45A, TMEM164, ELK1, UBE2A, KCTD2, SETD5, DNAJC11, PRDX2, CDC50A, MGME1, NDFIP2, LDB1, TMEM43, COMMD9, ADGRL1, TMEM129, COMMD4, DHX37, SLC39A14, ERI3, YWHAQ, LRPPRC, STEEP1, IGFBP4, SLC35F6, REEP2, NUP43, PRELID1, AP3M2, DEK, GTF2A1, RBM38, TPRG1L, ZNF106, VGLL4, TMEM33, POLE, ADI1, TMEM94, ERGIC1, GID8, MED29, CDIP1, ENTREP3, ADISSP, KIF26A, MRFAP1, WDR5, VPS26B, SEPTIN9, NACC1, MRFAP1L1, TP53, PFN2, MDK, SYNGR2, NHERF1, PTTG1IP, ATPAF1, BRD4, FAF2, ATP5IF1, TMPO, SRF, AGTRAP, MAPKAPK3, RPL7L1, CCAR2, EIF4H, GPBP1L1, AK3, DCAF7, CDYL, PXN, IPO5, NAA15, B2M, TK1, CHCHD7, PLEKHJ1, API5, NECAP2, FBXO21, SPC24, TIMM44, ACACA, CYTH3, TDG, NDFIP1, MAP2K7, LAPTM4B, CARM1, MAPK14, TRA2B, CLTB, BRI3BP, NMT1, ZNF346, DSTN, SCOC, IRAK1, CIAO1, NBN, RFLNB, DCAF16, PRKAB1, ELOVL5, CTPS1, C12orf75, ATP6V0E1, PPP6R3, CSNK2A2, WDR77, TSPAN17, HNRNPK, IGF2BP2, DDB1, DNAL4, MCM4, ENTR1, MED20, ADIPOR2, VAPB, TRIM25, RAB35
